Paper: PMC10983705
Gene lists read by software from the paper's tables and supplementary files (Rummagene). Names were converted to human gene symbols, whatever the organism studied; row order is not kept.

Column: 12889_2024_18443_MOESM1_ESM.docx-1-
Genes (19): RPS15, RPS18, RPS28, RPS25, PSMD1, RPS5, RPS23, RPS19, RPS20, RPS27, RPS26, RPS17, RPS21, RPS24, RPS29, FAU, RPS16, HTR1E, RPS13
